Source: Rummagene, which extracts columns of genes from supplementary tables. Genes are given as human symbols even where the study used another organism, and not in the table's order.

Genes (461): A3GALT2 ACO2 ACSS3 ACTR10 ACTR1B ACVR2B ADGRB3 ADH1B ADH4 ADH7 ADORA2A AFF4 AGBL2 ALDOA ALPK1 AMHR2 ANKK1 ANKRD13B ANKRD36 AP1G1 APOBR ARHGAP1 ARHGAP15 ARHGAP27 ARID2 ARID4A ARID5B ARL17B ARMH4 ARPC1A ARPC1B ASPHD1 ATP1A3 ATP2A1 ATP5MF ATP5MF-PTCD1 ATRAID ATXN1L ATXN2L AUTS2 BABAM2 BANK1 BAZ1B BCAT2 BDNF BEND4 BUD31 C1QTNF4 C2orf15 C3orf62 C4orf17 C4orf54 CAB39L CACNA1A CACNA1E CAD CADM2 CBX5 CCDC134 CCDC158 CCDC17 CCDC171 CCDC33 CD19 CD68 CDH18 CDH8 CDHR4 CDIPT CDK12 CELF1 CENPE CHADL CHTF8 CIC CIMIP7 CIT CLCN2 CLN3 CLOCK CNTNAP2 CNTNAP5 COA5 COBL COG8 COPS2 CORO1A CPNE4 CPS1 CPSF4 CRHR1 CSDC2 CSK CTNNA3 CUL3 CUX1 CYP11A1 CYP1A2 CYP3A4 CYP3A43 CYP3A5 DCAF4L1 DCC DEDD2 DESI1 DGKZ DHODH DNAH2 DNAH5 DNAJC5G DOC2A DRD2 DRG2 DTD1 ECE2 EFNB3 EHBP1 EIF2B4 EIF2B5 EIF4A1 EIF4G1 EIF5B ELAVL2 ENTPD7 EP300 EPHA3 ERBB2 ERF EVI2A EVI2B EXOG FAM131A FAM178B FAM227B FBXL20 FGF11 FGF21 FHIP1A FIMP1 FMNL2 FNBP4 FNDC4 FOXP1 FRMD4A FST FTO FUT1 FUT2 FXYD2 GALNT7 GBA2 GCKR GDPD3 GPBP1L1 GPC5 GPN1 GRIK5 GRIN2A GSK3A GTF3C2 HGFAC HMGA2 HNRNPA1 HP HPR IFT172 IGF2BP1 IHO1 IL27 INO80E INPP4A INPP4B ISL1 ISL2 IST1 ITGAL IZUMO1 KANSL1 KBTBD4 KCNC2 KCND2 KCTD13 KIRREL3 KIT KLB KLHL27 KLHL29 KLHL5 KRTCAP3 L3MBTL2 LAT LBH LIAS LIPT1 LRPPRC LRRC4 LRRC4C LSAMP LYG2 MAML3 MAMSTR MANBA MAP3K12 MAPK3 MAPK6 MAPT MARVELD3 MAST2 MDGA1 MED1 MEI1 METTL25B MFSD2B MITD1 MLXIPL MMRN1 MPDU1 MPV17 MRPL30 MRPL33 MRPS14 MSANTD1 MTCH2 MTTP MVP MYBPC3 MYO15A MYT1L NAA11 NASP NCAM1 NCKAP5 NDUFS3 NEGR1 NF1 NFATC2IP NFE2 NFE2L2 NFIA NFKB1 NIP7 NKAIN1 NPC1 NPIPB8 NR5A1 NR6A1 NRBP1 NREP NRXN3 NSF NTM NTN5 NUCB1 NUCKS1 NUP160 NUPR1 OLA1 OLFML2A OMG ORC5 OTX1 OTX2 PANK4 PBX1 PDAP1 PDE4B PDF PGAP3 PHC2 PHF1 PHF5A PHLPP2 PIGL PIK3R3 PKHD1 PLEKHA4 PLEKHH3 PLEKHM1 PLEKHM2 PLXNA4 PMFBP1 PMM1 PNMT POLR3H POU2F2 POU6F2 PPM1E PPM1G PPM1L PPP1R1B PPP4C PRCC PRDM11 PREB PSMA3 PSMC3 PSMD2 PSTPIP1 PTCD1 PTGER3 PTPMT1 PTPRD RAB11FIP4 RABEP2 RABGAP1L RAD51C RAI1 RANGAP1 RAPSN RASA2 RASIP1 RBFOX1 RBKS RBM27 REV1 RFC1 RGL1 RGS12 RGS6 RMC1 RPL9 RPS6KA5 RPTOR RSPO2 RSRC1 RUNX1T1 SACK1E SAMHD1 SBK1 SCAF11 SCAMP2 SECISBP2L SEMA6D SENP3 SEPTIN4 SEZ6L2 SGF29 SH2B1 SH2D2A SIX2 SIX3 SLC22A8 SLC24A2 SLC25A28 SLC30A3 SLC30A9 SLC39A13 SLC39A8 SLC4A1AP SLC4A8 SLC5A6 SLC75A1 SLC9B2 SLF2 SMG6 SMIM14 SNCA SNTB2 SNU13 SNX17 SNX29 SOX15 SP1 SPATA31H1 SPHKAP SPI1 SPNS1 SPPL2C SREBF1 SRR SSH2 ST3GAL2 ST8SIA3 STAT6 STH STK24 STK33 STON1-GTF2A1L SULT1A1 SULT1A2 SUPT7L SYN3 SYNGAP1 SYT14 TAL1 TAOK2 TAS2R38 TAT TBC1D10B TBCK TBL2 TBX6 TCF4 TEF TENM2 TERF2 TET3 TEX14 TLCD3B TMED6 TMEM131 TMEM161B TMEM165 TMEM219 TMEM33 TMEM69 TMPRSS5 TNFSF12 TNFSF12-TNFSF13 TNFSF13 TOB2 TOM1L2 TP53 TRIM54 TRIM66 TRMT10A TRPS1 TSGA10 TSPAN5 TTC12 TUFM TXNDC9 TXNL4B UGDH ULK3 UNC50 UPB1 USP28 UTP4 VPS4A VRK2 VSX1 WASF3 WDCP WDPCP WDR19 WNT3 WRAP53 XRCC6 XYLB YPEL3 ZAP70 ZBED8L ZBTB16 ZBTB37 ZC3H7B ZFHX3 ZIC4 ZKSCAN5 ZNF311 ZNF394 ZNF512 ZNF513 ZNF574 ZNF655 ZNF689 ZNF785 ZNF789 ZNF821 ZRANB2 ZW10
Column: ADB-29-e13365-s002.xlsx-ST20-Supplementary_Table_20_483_Bonferroni_significant_results_P_2_66_x_10-6_of_gene-based_association_analyses_MAGMA_for_alcohol_consumption_factor

Genes (461): A3GALT2 ACO2 ACSS3 ACTR10 ACTR1B ACVR2B ADGRB3 ADH1B ADH4 ADH7 ADORA2A AFF4 AGBL1 AGBL2 ALDOA ALPK1 AMHR2 ANKK1 ANKRD13B ANKRD36 AP1G1 APOBR ARHGAP1 ARHGAP15 ARHGAP27 ARID2 ARID4A ARID5B ARL17B ARMH4 ARPC1A ARPC1B ASPHD1 ATP1A3 ATP2A1 ATP5MF ATP5MF-PTCD1 ATRAID ATXN1L ATXN2L AUTS2 BABAM2 BANK1 BAZ1B BCAT2 BDNF BEND4 BUD31 C1QTNF4 C2orf15 C3orf62 C4orf17 CAB39L CACNA1A CACNA1E CAD CADM2 CBX5 CCDC134 CCDC158 CCDC17 CCDC171 CCDC33 CD19 CD68 CDH18 CDH8 CDHR4 CDIPT CDK12 CELF1 CENPE CHADL CHTF8 CIC CIMIP7 CIT CLCN2 CLN3 CLOCK CNTNAP2 CNTNAP5 COA5 COBL COG8 COPS2 CORO1A CPNE4 CPS1 CPSF4 CRHR1 CSDC2 CSK CTNNA3 CUL3 CUX1 CYP11A1 CYP1A2 CYP3A4 CYP3A43 CYP3A5 DCAF4L1 DCC DEDD2 DESI1 DGKZ DHODH DNAH2 DNAH5 DNAJC5G DOC2A DRD2 DRG2 DTD1 ECE2 EFNB3 EHBP1 EIF2B4 EIF2B5 EIF4A1 EIF4G1 EIF5B ELAVL2 ENTPD7 EP300 EPHA3 ERBB2 ERF EVI2A EVI2B EXOG FAM131A FAM178B FAM227B FBXL20 FGF11 FGF21 FHIP1A FIMP1 FMNL2 FNBP4 FNDC4 FOXP1 FRMD4A FST FTO FUT1 FUT2 FXYD2 GALNT7 GBA2 GCKR GDPD3 GPBP1L1 GPC5 GPN1 GRIK5 GRIN2A GSK3A GTF3C2 HGFAC HMGA2 HNRNPA1 HP HPR IFT172 IGF2BP1 IHO1 IL27 INO80E INPP4A INPP4B ISL1 ISL2 IST1 ITGAL IZUMO1 KANSL1 KBTBD4 KCNC2 KCND2 KCTD13 KIRREL3 KIT KLB KLHL27 KLHL29 KLHL5 KRTCAP3 L3MBTL2 LAT LBH LIAS LIPT1 LRPPRC LRRC4 LRRC4C LSAMP LYG2 MAML3 MAMSTR MANBA MAP3K12 MAPK3 MAPK6 MAPT MARVELD3 MAST2 MDGA1 MED1 MEI1 METTL25B MFSD2B MITD1 MLXIPL MMRN1 MPDU1 MPV17 MRPL30 MRPL33 MRPS14 MSANTD1 MTCH2 MTTP MVP MYBPC3 MYO15A MYT1L NAA11 NASP NCAM1 NCKAP5 NDUFS3 NEGR1 NF1 NFATC2IP NFE2 NFE2L2 NFIA NFKB1 NIP7 NKAIN1 NPC1 NPIPB8 NR5A1 NR6A1 NRBP1 NREP NRXN3 NSF NTM NTN5 NUCB1 NUCKS1 NUP160 NUPR1 OLA1 OLFML2A OMG ORC5 OTX1 OTX2 PAGR1 PANK4 PBX1 PDAP1 PDE4B PDF PGAP3 PHC2 PHF1 PHF5A PHLPP2 PIGL PIK3R3 PKHD1 PLEKHA4 PLEKHH3 PLEKHM1 PLEKHM2 PLXNA4 PMFBP1 PMM1 PNMT POLR3H POU2F2 POU6F2 PPM1E PPM1G PPM1L PPP1R1B PPP4C PRCC PRDM11 PREB PSMA3 PSMC3 PSMD2 PSTPIP1 PTCD1 PTGER3 PTPMT1 PTPRD RAB11FIP4 RABEP2 RABGAP1L RAD51C RAI1 RANGAP1 RAPSN RASA2 RASIP1 RBFOX1 RBKS RBM27 REV1 RFC1 RGL1 RGS12 RGS6 RMC1 RPL9 RPS6KA5 RPTOR RSPO2 RSRC1 RUNX1T1 SACK1E SAMHD1 SBK1 SCAF11 SCAMP2 SECISBP2L SEMA6D SENP3 SEZ6L2 SGF29 SH2B1 SH2D2A SIX2 SIX3 SLC22A8 SLC24A2 SLC25A28 SLC30A3 SLC30A9 SLC39A13 SLC39A8 SLC4A1AP SLC4A8 SLC5A6 SLC75A1 SLC9B2 SLF2 SMG6 SMIM14 SNCA SNTB2 SNU13 SNX17 SNX29 SOX15 SP1 SPATA31H1 SPHKAP SPI1 SPNS1 SPPL2C SREBF1 SRR SSH2 ST3GAL2 ST8SIA3 STAT6 STH STK24 STK33 STON1-GTF2A1L SULT1A1 SULT1A2 SUPT7L SYN3 SYNGAP1 SYT14 TAL1 TAOK2 TAS2R38 TAT TBC1D10B TBCK TBL2 TBX6 TCF4 TEF TENM2 TERF2 TET3 TEX14 TLCD3B TMED6 TMEM131 TMEM161B TMEM165 TMEM219 TMEM33 TMEM69 TMPRSS5 TNFSF12 TNFSF12-TNFSF13 TNFSF13 TOB2 TOM1L2 TP53 TRIM54 TRIM66 TRMT10A TRPS1 TSGA10 TSPAN5 TTC12 TUFM TXNDC9 TXNL4B UGDH ULK3 UNC50 UPB1 USP28 UTP4 VPS4A VRK2 VSX1 WASF3 WDCP WDPCP WDR19 WNT3 WRAP53 XRCC6 XYLB YPEL3 ZAP70 ZBED8L ZBTB16 ZBTB37 ZC3H7B ZFHX3 ZIC4 ZKSCAN5 ZNF311 ZNF394 ZNF512 ZNF513 ZNF574 ZNF655 ZNF689 ZNF785 ZNF789 ZNF821 ZRANB2 ZW10
Column: ADB-29-e13365-s002.xlsx-ST20-Unnamed_8

Genes (524): ABCB9 ABHD1 ACO2 ACSM1 ACSM2B ACSM5 ACSS1 ACSS3 ACTR10 ACTR1B ACTR3B ACVR2B ADARB2 ADH1B ADH4 ADH5 ADH7 ADORA2A ADSL AFF3 AGBL2 AGBL5 AIF1L ALDOA ALG12 AMBRA1 AMHR2 AMPH ANKRD13B ANKRD36 ANKRD39 ANTKMT APOBR ARF5 ARGLU1 ARHGAP27 ARID4A ARID5B ARL17A ARMH4 ARPC1A ARPC1B ASPG ASPHD1 ASTL ATG13 ATP1A3 ATP2A1 ATP5MF ATP5MF-PTCD1 ATP8B4 ATPAF2 ATRAID ATXN1L ATXN2L AUTS2 BABAM2 BAIAP2L1 BCL7B BCO2 BDNF BEND4 BTBD3 BUD31 C1QTNF4 C2orf15 C2orf78 C3orf62 C4orf17 CA11 CACNA1E CAD CADM2 CALCOCO1 CAMKMT CBX5 CCDC121 CCDC134 CCDC17 CCDC33 CD68 CDH11 CDHR4 CDIPT CDK12 CDK8 CELF1 CENPM CENPV CERS1 CGB2 CGB5 CHADL CHRNA2 CIC CIMIP7 CISD2 CLCNKA CLDN25 CLIP2 CLN3 CLOCK CNGA3 COA5 COBL COG8 COPZ1 CORO1A COX5B CPSF4 CRHR1 CSDC2 CSK CSKMT CST1 CUL3 CYB5B CYB5D1 CYP3A4 CYP3A43 DAPP1 DBF4B DCAF4L1 DCAKD DESI1 DGKZ DGLUCY DGUOK DHDH DHODH DMRTA2 DNAH2 DNAJC16 DNAJC30 DNAJC5G DOC2A DRD2 DUSP11 EDC3 EFNB3 EHMT2 EID1 EIF2B4 EIF3CL EIF4E EIF5B EMILIN1 ERBB2 ERF EVI2A EVI2B FAHD2B FAM114A1 FAM178B FAM180B FAM228B FBXL20 FBXW10 FBXW7 FGF11 FGF21 FHIP1A FIMP1 FKBP1B FMNL1 FMNL2 FNBP4 FNDC4 FOXP1 FRMD4A FUT1 FUT2 GALNTL6 GATB GBA2 GCA GCKR GDF1 GDPD3 GGT1 GIT1 GLS2 GOT1 GPN1 GPR139 GPRIN3 GRIK5 GRIN2A GRK4 GSK3A GSTCD GTF3C2 HDAC7 HDGF HEXIM2 HIC1 HMGA2 HNRNPA1 HNRNPA3 HP HPDL HTR3A HTT HYDIN IFIH1 IFT172 IGF2BP1 IL27 IMPDH2 INPP4A INPP4B ISL1 IST1 ITGAL ITGB7 IZUMO1 KANSL1 KANSL3 KATNIP KCND2 KCTD13 KCTD16 KDM6B KHK KIF22 KIF2C KIF3A KLB KLHDC8B KLHL27 KLHL5 KRTCAP3 L3MBTL2 LAMTOR3 LANCL1 LARGE2 LAT LEPR LIAS LIPT1 LLGL1 LMO1 LMX1A LOXL1 LPAR5 LRP4 LRRC37A LRRC37A2 LRRC37B LRRC71 LURAP1 LYG2 MADD MAML3 MAMSTR MANBA MAPK3 MAPRE3 MAPT MARVELD3 MAST2 MAZ MEAK7 MED1 MEF2C MGAT4A MICALL2 MITD1 MLXIPL MMRN1 MPDU1 MPV17 MRPL30 MRPL33 MSANTD1 MTCH2 MTMR4 MTTP MVP MYBPC3 MYO15A MYT1L N4BP2 NACA NASP NCAPH NDUFB8 NDUFS3 NEGR1 NEUROG2 NF1 NFAM1 NFAT5 NFATC2IP NFKB1 NICN1 NIP7 NLRP1 NMT1 NOB1 NPC1 NPIPB11 NPIPB6 NPIPB7 NPIPB8 NR2E1 NRBP1 NSF NT5M NTN5 NUCB1 NUCKS1 NUPR1 OLFML2A OLIG1 OMG OR4A47 OTOF PACSIN3 PAFAH2 PBX1 PDAP1 PDE4B PDPR PDS5A PEAK1 PHC2 PHF5A PHLPP2 PIK3R3 PIP4P2 PLCD1 PLCH2 PLEKHM1 PLEKHM2 PMFBP1 PML PMM1 PNMT POLR2A POLR3H POU2F2 PPM1E PPM1G PPP1R1B PREB PRELID2 PREPL PRKAB1 PROCR PRR11 PRR13 PSMC3 PSTPIP1 PTCD1 PTGES3 PTPMT1 PTPRQ PXYLP1 QTMAN RAB11FIP4 RAB5IF RABEP2 RABGAP1L RAD51C RAI1 RALGPS1 RANGAP1 RAPSN RASIP1 RBBP6 RBKS RBM27 RBX1 RFC1 RGL2 RIC3 RPL19 RPL23 RPL9 RPS18 RPS6KA5 RPTOR RSPO2 SACK1E SC5D SCAMP2 SCAMP5 SCAPER SCN11A SCN5A SECISBP2L SEL1L3 SETD3 SEZ6L2 SGF29 SH2B1 SHBG SIX3 SLC24A3 SLC25A28 SLC26A5 SLC30A3 SLC30A9 SLC35F6 SLC39A13 SLC3A1 SLC4A8 SLC5A6 SLC9B1 SLC9B2 SLF2 SMG6 SMYD4 SND1 SNTB2 SNU13 SNX17 SP7 SPATA31H1 SPEN SPHKAP SPI1 SPNS1 SPPL2C SREBF1 SREBF2 SRR ST3GAL2 STAG3 STAMBP STARD3 STAT6 STH SULT1A1 SULT1A2 SYT14 TAL1 TAOK2 TAS2R38 TBC1D26 TBL2 TBX6 TCF23 TCF4 TEF TERF2 TET3 TFAP2B TFDP2 TGIF2 TIGD5 TLCD3B TMED6 TMEM143 TMEM161B TMEM165 TMEM214 TMEM219 TMEM33 TMEM69 TMPRSS5 TNFSF12-TNFSF13 TNFSF13 TOB2 TOM1L2 TP53 TRIM37 TRIM4 TRIM54 TRIM66 TRIM74 TRIQK TRMT10A TRRAP TSGA10 TSPAN1 TSPAN5 TTC12 TUFM TULP2 TXNDC9 UBE2D3 UBE2K UBXN2A UCN UGDH ULK3 UPB1 USP28 UTP25 UTP4 VILL VPS13A VPS4A VSX1 VWA3B WDPCP WDR19 WDR7 WRAP53 XPNPEP3 XYLB YPEL3 ZBTB16 ZBTB37 ZBTB9 ZC3H7B ZFHX3 ZIC1 ZKSCAN5 ZNF311 ZNF512 ZNF513 ZNF655 ZNF688 ZNF696 ZNF771 ZNF789 ZNF821 ZRANB2 ZSCAN21 ZSCAN25 ZW10
Column: ADB-29-e13365-s002.xlsx-ST21-Unnamed_8

Genes (695): ABCG8 ABHD1 ACADL ACBD4 ACO2 ACP2 ACSS1 ACSS3 ACTG2 ACTR10 ACTR1B ACTR3B ACVR2A ACYP2 ADAP2 ADGRB3 ADGRD2 ADGRL3 ADH1A ADH1B ADH4 ADH5 ADH6 ADH7 AGBL2 AGBL5 AGMAT AK2 AK4 ALDOA ALPK1 AMBRA1 AMPH ANKK1 ANKRD13C ANKRD23 ANKRD36 ANKRD45 AP1AR AP1G1 APBB2 APOBR ARHGAP1 ARHGAP15 ARHGAP27 ARID4A ARID5A ARL14 ARMH1 ARMH4 ARMS2 ARPC1A ARPC1B ASPHD1 ATAD2B ATAD5 ATP2A1 ATP5MC2 ATP5MF ATP5MF-PTCD1 ATRAID ATXN2L AUTS2 BABAM2 BANK1 BCL7B BDNF BEND4 BMPR1B BUB3 BUD31 C1QL1 C1QTNF4 C1orf185 C2orf15 C2orf78 C4orf17 C4orf33 C8A CAAP1 CACNA1C CACNA1E CACNA1I CAD CADM1 CADM2 CALB2 CALCOCO1 CAMKMT CBX1 CCDC121 CCDC134 CCDC149 CCDC17 CCDC171 CCDC33 CCDC34 CCNH CCT3 CD19 CD68 CD9 CDH1 CDH11 CDH8 CDIPT CDK12 CELF1 CENPE CENPL CENPM CEP135 CERS1 CGREF1 CHADL CKAP5 CLK3 CLN3 CLOCK CLU CMTR2 CNFN CNGA3 CNNM4 CNTNAP2 COA5 COBL COG8 CORO1A COX5B CPA4 CPNE4 CPPED1 CPSF4 CRACDL CREB3L1 CRHR1 CSDC2 CSK CSKMT CSTPP1 CTBP2 CTH CUL3 CUX1 CYB5D1 CYP3A4 CYP3A43 CYP3A5 DACT1 DBP DCAF4L1 DCAKD DCC DCN DCPS DDB2 DDI2 DEDD2 DENND1A DESI1 DGKZ DGUOK DHODH DLEC1 DMBT1 DNAJC5G DNAJC6 DOC2A DPP4 DPYSL5 DRD2 DTD1 DTHD1 DUSP11 DYNAP DYNC2LI1 ECE2 EFCAB14 EFCAB5 EFNB3 EHBP1 EID1 EIF2B3 EIF2B4 EIF4A1 EIF4E EIF5A ELAVL4 ELSPBP1 EMB EP300 EPHA3 EPX EPYC ETFA EVI2A EVI2B FAHD2B FAM114A1 FAM131A FAM178B FAM47E-STBD1 FANCL FAP FBN1 FBXL16 FBXL20 FBXL4 FGF11 FGF21 FHIP1A FIGN FIMP1 FKTN FMNL1 FNBP4 FNDC4 FOXO3 FOXP1 FRMD4A FUT1 FUT2 FXR2 FZD9 GABRA2 GABRG1 GATB GBE1 GCA GCKR GDF15 GDPD3 GGT5 GIT1 GOT1 GPBP1L1 GPC5 GPN1 GPR107 GPRIN3 GPX6 GRB10 GRIK2 GRIK5 GRM8 GSK3A GTF3C2 HDGF HEXIM2 HIC1 HMGA2 HMX2 HNRNPA1 HOXB3 HOXB9 HP HTT HYDIN IFT172 IGF2BP1 IKZF5 IL27 IL34 IMPDH2 INPP4A INPP4B IRF6 IRX3 ISL2 IST1 ITGA2 ITGAL IZUMO1 KANSL1 KANSL1L KBTBD4 KCNC1 KCTD13 KCTD16 KDM4C KDR KHK KIAA0586 KIF18B KIF22 KIRREL3 KIT KLB KLHDC8B KLHL20 KLHL27 KLHL29 KLHL5 KPNA4 KRTCAP3 L3MBTL2 LAMB2 LAMB3 LAMTOR3 LANCL1 LARS1 LAT LEAP2 LEPR LGR4 LHX2 LIAS LIG1 LIMCH1 LIN7A LINGO2 LIPT1 LMAN1L LMBRD1 LMO1 LMTK3 LMX1A LPO LRFN5 LRP4 LRPPRC LRRC37A LYG2 MAD1L1 MADD MAML3 MAMSTR MANBA MAPK10 MAPK3 MAPT MARVELD3 MAST2 MAZ MED1 MEI1 METAP1 MGAT4A MGST2 MITF MKS1 MMRN1 MMS22L MPDU1 MPHOSPH9 MPV17 MRPL3 MRPL33 MSANTD1 MSH3 MTCH2 MTTP MVP MYBPC3 MYD88 MYF5 MYF6 MYL1 MYL10 MYT1L NAB2 NASP NCAM1 NCKAP5L NCOR1 NDUFS3 NEGR1 NEK1 NEK11 NEMP1 NEURL4 NEUROG2 NF1 NFATC2IP NFKB1 NICN1 NIP7 NMT1 NOB1 NPIPB8 NPTX1 NR1H3 NR6A1 NRBP1 NRG3 NSF NSMCE2 NTN5 NUCB1 NUCKS1 NUP160 NUP35 NUPR1 OLIG1 OLIG2 OMG OPCML OTOF OTOGL PACSIN3 PARL PARP8 PBX1 PCOLCE2 PDAP1 PDE4B PDPR PEAK1 PELO PEX10 PFKFB4 PGAP3 PHC2 PHF5A PHLPP2 PHOX2B PIK3R3 PJA2 PKD2 PKHD1 PLCD1 PLCD3 PLCH2 PLEKHH2 PLEKHM1 PLEKHM2 PLS1 PLXDC1 PLXNA4 PMFBP1 PML PMM1 PNMT POLR3H POM121 POU2F2 POU6F2 PPFIA2 PPM1E PPM1G PPM1L PPP1R1B PPP3CA PPP4C PREB PRELID2 PREPL PRKN PRR13 PRR30 PRSS48 PSMB7 PSMC3 PSMD2 PSORS1C1 PTCD1 PTGES3 PTPRQ QKI QPRT QTMAN RAB27B RABEP2 RABGAP1L RAD51C RAI1 RALGPS1 RANGAP1 RAP1GDS1 RAPSN RASA2 RASGRF2 RASIP1 RBBP6 RBFOX1 RBKS RBM27 RBMS1 RBX1 RC3H1 RELN RFC1 RIC3 RMC1 RNF122 RNF135 RNF19B RNF6 ROS1 RPA1 RPGRIP1L RPL19 RPL9 RPS3A RPS6KA5 RRBP1 RTN1 RUNX1T1 SACK1E SAMD14 SBK1 SC5D SCAND3 SCAPER SEC31B SELENOW SEMA4C SEMA6D SEPTIN4 SERPINC1 SETD7 SEZ6L2 SGF29 SH2B1 SH3D19 SHBG SHC4 SIX3 SLC25A28 SLC26A5 SLC26A7 SLC30A3 SLC30A9 SLC35F6 SLC38A11 SLC39A13 SLC39A8 SLC3A1 SLC3A2 SLC45A3 SLC4A1AP SLC4A8 SLC5A6 SLC60A1 SLC6A9 SLC9B1 SLC9C2 SLF2 SMG6 SMIM14 SMPD3 SMURF1 SNCA SND1 SNRNP40 SNTB2 SNX17 SORL1 SP7 SPATA31H1 SPATA32 SPECC1L SPHK2 SPHKAP SPI1 SPNS1 SPPL2C SPTSSB SREBF1 SRSF1 SSH2 ST13 ST3GAL1 ST8SIA3 STAC2 STAG3 STAMBP STAT6 STH STK33 STPG2 SULT1A1 SULT1A2 SYT14 TACR3 TANGO6 TAOK1 TAOK2 TAS2R38 TAT TBC1D10B TBC1D2B TBL2 TBX6 TCF23 TCF4 TEF TEFM TEKT1 TENM2 TERF2 TET3 TEX14 TF TFAP2B TFAP2D TFDP2 THADA THSD7A TIGD2 TLCD3B TLN2 TLR1 TLR6 TMCC2 TMED6 TMEM131 TMEM156 TMEM161B TMEM165 TMEM17 TMEM214 TMEM219 TMEM26 TMEM266 TMEM33 TMEM38B TMEM69 TMEM95 TNFSF12-TNFSF13 TNFSF13 TOB2 TOGARAM2 TOM1L2 TP53 TRAF3IP3 TRIM27 TRIM4 TRIM50 TRIM54 TRIM62 TRIM66 TRMT10A TRPS1 TRRAP TSGA10 TSPAN12 TSPAN18 TSPAN5 TSPOAP1 TTC12 TUFM TULP2 TXNDC9 UBE2D3 UBXN2A UCHL1 UCN ULK3 UNC50 UNC5C UPB1 UQCRC1 USO1 UTP25 UTP4 VPS35L VPS41 VPS4A VRK2 VSX1 VWA3B VWA5B2 WDPCP WDR19 WDR7 WRAP53 XPNPEP3 XPO6 XRCC6 XRN2 XYLB YIPF5 YPEL3 YTHDF3 ZAP70 ZBED8L ZBTB37 ZBTB38 ZBTB9 ZC3H7B ZEB2 ZFHX3 ZKSCAN5 ZNF19 ZNF362 ZNF48 ZNF513 ZNF574 ZNF655 ZNF688 ZNF771 ZNF789 ZNF821
Column: ADB-29-e13365-s002.xlsx-ST22-Unnamed_8

Genes (28): ADH1B C4orf17 C4orf54 CIMIP7 CTNND1 DRD2 FNDC4 FTO GCKR HIRIP3 IFT172 IHO1 KRTCAP3 LOX MTCH2 MTTP PDE4B PPP4C RHOA SEMA6D SLC39A13 SPATA31H1 TCTA TMX2 TRMT10A YPEL3 ZDHHC5 ZNF512
Column: ADB-29-e13365-s002.xlsx-ST23-Supplementary_Table_23_30_Bonferroni_significant_results_P_2_63_x_10-6_of_gene-based_association_analyses_MAGMA_for_AUD_meta-analysis

Genes (27): ADH1B C4orf17 CIMIP7 CTNND1 DRD2 FNDC4 FTO GCKR HIRIP3 IFT172 IHO1 KRTCAP3 LOX MTCH2 MTTP PDE4B PPP4C RHOA SEMA6D SLC39A13 SPATA31H1 TCTA TMX2 TRMT10A YPEL3 ZDHHC5 ZNF512
Column: ADB-29-e13365-s002.xlsx-ST23-Unnamed_8

Genes (41): ADH1B ADH4 ADH5 ADH7 ARID4A ARIH2 C3orf62 C4orf17 C4orf54 CIMIP7 CLP1 DAPP1 DRD2 ELOVL2 GTF3C2 IFT172 LAMTOR3 MPV17 MTCH2 MTTP MYBPC3 NFATC1 NICN1 NRBP1 P4HTM PDE4B PPM1G PRKAR2A PTPMT1 QARS1 QRICH1 RFC1 RHOA SELENOH SHISA5 SLC25A20 SLC39A13 SNX17 SPATA31H1 TCTA YPEL3
Column: ADB-29-e13365-s002.xlsx-ST24-Supplementary_Table_24_43_Bonferroni_significant_results_P_2_66_x_10-6_of_gene_based_association_analyses_H-MAGMA_dlPFC_cortical_neurons_for_AUD_meta-analysis

Genes (39): ADH1B ADH4 ADH5 ADH7 ARID4A ARIH2 C3orf62 C4orf17 CIMIP7 CLP1 DAPP1 DRD2 ELOVL2 GTF3C2 IFT172 LAMTOR3 MPV17 MTCH2 MTTP MYBPC3 NFATC1 NICN1 NRBP1 P4HTM PDE4B PPM1G PRKAR2A PTPMT1 QRICH1 RFC1 RHOA SELENOH SHISA5 SLC25A20 SLC39A13 SNX17 SPATA31H1 TCTA YPEL3
Column: ADB-29-e13365-s002.xlsx-ST24-Unnamed_8

Genes (50): ADH1A ADH1B ADH4 ADH5 ADH6 ADH7 ANKK1 C4orf17 CAD CELF1 CIMIP7 CKAP5 CLP1 DNAJC6 DRD2 EIF4E FANCL INPP4B IRX3 KHK LAMB2 LMO1 MADD METAP1 MTTP NFATC1 NICN1 NR1H3 NYAP2 PACSIN3 PPP2CB PRG2 PSMC3 QRICH1 RHOA RPGRIP1L SC5D SLC25A20 SLC39A13 SORL1 SPATA31H1 SPI1 TAPBP TCTA TLR6 TTC12 USP19 USP4 YPEL3 YTHDF3
Column: ADB-29-e13365-s002.xlsx-ST25-Unnamed_8

Paper: PMC10882188 (part 2 of 2)
